Paper: PMC9789998
Source: Rummagene, which extracts columns of genes from supplementary tables. Genes are given as human symbols even where the study used another organism, and not in the table's order.

Column: 41467_2022_35504_MOESM4_ESM.xlsx-DEG_list-Gene_ID
Caption: 9a. We observed suppression in a large proportion of NFAT1-regulated genes (395 genes downregulated, **2**)  Supplementary Data 2
Genes (344): GPNMB, ADAMTSL4, FREM1, NYAP1, PSD2, MYCBPAP, AVPR1B, GCGR, SLC17A7, CXCL12, BEST2, PCSK1N, MT2A, JPH4, HPX, NMUR1, CACNG6, ZNF467, ITGAM, TMEM119, HAPLN2, EGR1, P2RX1, IL17F, PTGER3, BCAN, ONECUT3, LASP1NB, CFAP46, GABRR2, CTCFL, GFY, FER1L6, ACTC1, ADAT3, LIPH, MAGEC1, PGC, AIFM3, MYO15A, CSPG4, DNALI1, PPP1R1C, DCHS2, CCBE1, TBXA2R, LURAP1, MYOZ3, NPC1L1, CYP4F3, MT1X, ADAMTS4, ADCY10, NCKAP1L, CATSPER1, SIGLEC14, VWCE, RASA4B, TMPRSS2, RPH3A, KCNH3, OTOG, MAGEB6, ENTPD2, SPI1, PTAFR, PLEKHA4, TG, LTA, NEB, KIRREL2, ETV4, L1CAM, C2orf66, EVPL, NPR3, BAIAP2L2, ELOVL3, RAB43, TRIM72, SEZ6, LCK, GRIK3, PAPPA2, EFCAB8, RAPSN, RBM24, AZU1, DNTT, ZFP36, IFIT2, NPR2, APOE, SSX1, FUT1, SPDYA, HRG, DUOX2, MGAM2, ST8SIA6, MAGEC2, GAL3ST1, PPP1R1B, RASAL1, PIGR, SLC6A12, CD14, NR5A1, LRRC4B, MAP3K7CL, WNT6, IL11, NECTIN4, ACTA1, PARP12, CREB3L1, CHST1, RNASE13, KCNN4, PKD1L1, TMEM151A, PLIN5, ACAN, FERMT3, VWA5B2, MSH4, FGF21, MYO18B, ARHGAP40, MFNG, SHANK1, SULT1A2, ST14, BLACAT1, TAC3, MMP13, DYSF, MGAM, NLRP9, CPLX4, SERPINB8, PPEF2, GPSM3, GNA15, ITGA10, SGIP1, LINGO3, FILIP1L, TEX29, EXOC3L2, LDHAL6B, BTN1A1, CPXM1, C1orf162, SNAI1, SPRED3, C1orf167, NMRK2, NGFR, FAM177B, AREG, FIGNL2, SACK1C, PKD1L3, CLDN6, GNAT1, SLC8A2, JSRP1, ATP1A2, PLA2G12B, TTYH1, TMEM92, CGAS, MEGF10, TINCR, CYP4F2, CNN1, CCNP, PAPLN, MYO3B, MRC1, C19orf81, TRPV3, CLCN1, IL34, GGN, ITGAX, RSPO2, CAPN12, TNF, SLC6A13, ARL9, XPNPEP2, DGKG, TBX21, ACVRL1, PHF24, MAGEA9B, VSIR, PDGFB, WFIKKN2, CMKLR1, VSTM2L, CBX5, PGBDF, KDR, IL10RA, SPACDR, PLPPR5, IPCEF1, IP6K3, SLCO2A1, ALDH1A1, TAT, SERPINC1, DRC1, ARHGAP23, SPN, TMEM200B, MYO7A, TSPOAP1, CFAP53, PAGE4, ANKRD35, FSTL5, SULT1C2, LMTK3, SYNPO, OSM, CRISPLD2, FRMD3, PIWIL2, PRSS8, SLC6A1, GRB7, ANPEP, IL5RA, TEX14, UNC5C, CCDC88B, ITGA8, PLEKHA6, GCK, SLC17A8, SLC2A9, SAMD14, DEGS2, MGAT2, MYPN, GARIN1B, HMCN2, C1orf116, NLRC5, COL6A3, CYP2C9, BCAS1, C8orf34, MUC19, CLCF1, RASSF6, NLRP2, ITIH1, SCUBE2, MMP19, S100A16, SGCA, PTPRH, POMC, B3GNT8, CD38, EGF, FAT3, LEFTY2, SPRY4, FRZB, PYGM, FKBP1C, DNAH2, MAGEB2, C3, MYOZ1, HGD, PDGFRB, C1QL1, NUP210L, PKLR, ATP1A4, SERPINF2, NFATC2, GALR2, KCNS1, LTBP2, OTOF, FGD5, ETV5, HRH1, CDH15, DHX58, ASB2, MEP1B, B3GNT3, MAGEB1, APOL4, SPOCK1, TMPRSS4, CASS4, CHRM4, PNPLA1, BNIPL, TNXB, HP, ACTN3, CLDN7, GNLY, ODF4, COL16A1, MUC13, ENPP2, ARID3C, C1S, AMPD1, SELPLG, NHLH1, GCM1, ABCA8, SLC17A9, ODAD1, DOK7, PECAM1, PEAR1, ADGRG1, KNDC1, GRIN3B, FNDC7, ALPK3, CDHR4, SLC6A20, KISS1, CACNA1I, MVP, SLC5A11, NCF1, TMEM154, ESR1

Column: 41467_2022_35504_MOESM4_ESM.xlsx-DEG_list-Symbol
Caption: 9a. We observed suppression in a large proportion of NFAT1-regulated genes (395 genes downregulated, **2**)  Supplementary Data 2
Genes (346): GABRR2, TINCR, HAPLN2, TBX21, BEST2, HRH1, ZFP36, PNPLA1, MAP3K7CL, PSD2, DOK7, TMEM92, PEAR1, KCNH3, NMRK2, FRZB, TMPRSS4, HRG, MVP, IL10RA, MMP19, SULT1C2, COL16A1, FGF21, EGF, NMUR1, SLC6A20, ONECUT3, PHF24, LTA, KDR, SLC17A9, MMP13, GNA15, TRPV3, C1orf162, DUOX2, SLC17A7, ODAD1, LINGO3, FSTL5, DYSF, SLC8A2, HP, XPNPEP2, AZU1, SNAI1, CFAP46, SGCA, AREG, TMPRSS2, SULT1A2, CLCF1, PLA2G12B, SPRY4, SHANK1, CREB3L1, S100A16, PLEKHA6, ODF4, MGAT2, ARHGAP40, PLEKHA4, ENPP2, ELOVL3, LTBP2, EFCAB8, TNXB, IPCEF1, CACNG6, WNT6, MAGEA9B, RSPO2, ADCY10, GGN, ATP1A4, CRISPLD2, NGFR, DHX58, SERPINC1, SERPINB8, ITIH1, ETV5, ACTC1, MAGEB6, NYAP1, ITGAM, BCAS1, PDGFB, PRSS8, COL6A3, TEX29, LEFTY2, CYP2B6, GPNMB, LASP1NB, AMPD1, SLC6A13, BAIAP2L2, TRIM72, SEZ6, PPEF2, ZNF467, SYNPO, MYCBPAP, CATSPER1, KIRREL2, APOL4, NFATC2, AVPR1B, HPX, SGIP1, MGAM, ST14, LDHAL6B, GCM1, LMTK3, SPACDR, GNAT1, PAPLN, ATP1A2, UNC5C, BNIPL, PECAM1, AIFM3, PLPPR5, PAGE4, FERMT3, NCKAP1L, PTGER3, MYOZ3, FREM1, CYP2C9, CYP4F2, RBM8A, ETV4, IL34, ANKRD35, FNDC7, ANPEP, RAB43, MGAM2, APOE, CAPN12, FIGNL2, ADGRG1, ARID3C, HGD, KISS1, TBXA2R, PLIN5, OSM, BCAN, RBM24, ASB2, ADAT3, NEB, SLC6A12, SACK1C, IP6K3, TSPOAP1, CHRM4, OTOG, CCBE1, IL11, CPXM1, CFAP53, RASSF6, B3GNT8, SELPLG, CYP4F3, CXCL12, SPI1, VSTM2L, ABCA8, TMEM154, KCNN4, LIPH, CNN1, CLDN7, SLC2A9, TG, SAMD14, VSIR, PTPRH, IFIT2, ALDH1A1, BLACAT1, MSH4, CLCN1, ACTA1, ARL9, FRMD3, SLC17A8, JPH4, EVPL, C8orf34, RAPSN, PPP1R1C, SLCO2A1, P2RX1, NLRC5, MYO3B, PGC, GCGR, MRC1, POMC, TMEM200B, MYO18B, PDGFRB, DNTT, DNAH2, C2orf66, FUT1, DRC1, NHLH1, CPLX4, PYGM, C1orf167, RASAL1, PKD1L3, SERPINF2, SLC6A1, ITGA8, RPH3A, SPDYA, C19orf81, CASS4, MUC19, CSPG4, L1CAM, BTN1A1, RASA4B, PAPPA2, MT2A, MEP1B, GPSM3, C1S, GCK, MYPN, NPR3, TMEM119, CTCFL, CBX5, NUP210L, PGBDF, CACNA1I, SLC5A11, FILIP1L, ADAMTS4, C1QL1, ACTN3, LCK, CD14, FER1L6, MUC13, SPRED3, GNLY, ITGAX, ESR1, PPP1R1B, TAC3, LURAP1, CDH15, NLRP9, TEX14, GFY, FGD5, RNASE13, ARHGAP23, PIWIL2, GALR2, PCSK1N, KCNS1, PTAFR, MT1X, PKD1L1, ACVRL1, CLDN6, C1orf116, NECTIN4, SPN, ENTPD2, KNDC1, ACAN, B3GNT3, FAM177B, EXOC3L2, CCNP, MEGF10, WFIKKN2, MAGEB1, SSX1, CCDC88B, NR5A1, SCUBE2, C3, IL17F, LRRC4B, CD38, DNALI1, NLRP2, TTYH1, CHST1, GRIN3B, CDHR4, MYOZ1, CMKLR1, MYO7A, HMCN2, GAL3ST1, EGR1, ITGA10, DGKG, MFNG, PIGR, MYO15A, OTOF, GARIN1B, GRIK3, TMEM151A, DCHS2, ALPK3, IL5RA, NCF1, NPC1L1, FAT3, FKBP1C, JSRP1, TAT, ST8SIA6, DEGS2, MAGEC1, PKLR, SIGLEC14, TNF, PARP12, MAGEC2, VWCE, ADAMTSL4, NPR2, VWA5B2, GRB7, SPOCK1, MAGEB2, CGAS
